Paper: PMC7369103
Source: Rummagene, which extracts columns of genes from supplementary tables. Genes are given as human symbols even where the study used another organism, and not in the table's order.

Column: jnd-7-jnd190454.nxml--Gene; jnd-7-jnd190454.nxml--Protein
Caption: were excluded. The association of the protein abundance with ambulation state is illustrated in **Table 3**  Protein abundance difference in ambulant vs. non-ambulant DMD patientsMYL3ETFAMDH2TNNT3CA3NESLDHBMAP4COL1A1
Genes (9): CA3 COL1A1 ETFA LDHB MAP4 MDH2 MYL3 NES TNNT3
